Source: Rummagene, which extracts columns of genes from supplementary tables. Genes are given as human symbols even where the study used another organism, and not in the table's order.

Genes (12): AKT1, BACE1, CTSK, DHFR, EGFR, EPHX2, F10, F2, IGF1R, LTA4H, MET, SETD7
Column: v1.xml-Table_2-Gene

Paper: PMC13559242
